Paper: PMC11839461
Source: Rummagene, which extracts columns of genes from supplementary tables. Genes are given as human symbols even where the study used another organism, and not in the table's order.

Column: 43587_2024_752_MOESM4_ESM.xlsx-F_KID_AP-loadings; 43587_2024_752_MOESM4_ESM.xlsx-F_KID_AP-contribution_of_variables; 43587_2024_752_MOESM4_ESM.xlsx-F_KID_VEN-loadings; 43587_2024_752_MOESM4_ESM.xlsx-F_KID_NAV-loadings; 43587_2024_752_MOESM4_ESM.xlsx-F_KID_NAV-contribution_of_variables; and 14 more
Genes (67): ACVRL1 ADAM23 AXIN1 CA13 CASP3 CCL2 CCL20 CCL3 CCL5 CCN1 CCN4 CDH6 CLMP CNTN4 CPE CXCL1 CXCL9 DLK1 DLL1 EDA2R ENO2 EPCAM EPO ERBB4 FAS FLRT2 FOXO1 FST FSTL3 GCG GFRA1 GHRL HGF IGSF3 IL10 IL17A IL23R LGMN LPL MAP2K6 MATN2 MIA NADK NOTCH3 PARP1 PDGFB PLA2G4A PLIN1 PLXNA4 QDPR RGMA RIOX2 S100A4 SEZ6L2 SNAP29 TGFA TGFB1 TGFBR3 TNFRSF11B TNFRSF12A TNFSF12 TNR TPP1 VEGFD VSIG2 WFIKKN2 YES1

Column: 43587_2024_752_MOESM4_ESM.xlsx-F_KID_VEN-contribution_of_variables
Genes (66): ACVRL1 ADAM23 AXIN1 CA13 CASP3 CCL2 CCL20 CCL3 CCL5 CCN1 CCN4 CDH6 CLMP CNTN4 CPE CXCL1 CXCL9 DLK1 DLL1 EDA2R ENO2 EPCAM EPO ERBB4 FAS FLRT2 FOXO1 FST FSTL3 GCG GFRA1 GHRL HGF IGSF3 IL10 IL17A IL23R LGMN LPL MAP2K6 MATN2 MIA NADK NOTCH3 PARP1 PDGFB PLA2G4A PLIN1 PLXNA4 QDPR RGMA RIOX2 S100A4 SEZ6L2 SNAP29 TGFA TGFB1 TGFBR3 TNFRSF11B TNFRSF12A TNFSF12 TNR TPP1 VEGFD VSIG2 WFIKKN2

Column: 43587_2024_752_MOESM7_ESM.xlsx-1_1_age_beta_estimates-Protein
Genes (67): ACVRL1 ADAM23 APBB1IP AXIN1 CA13 CASP3 CCL2 CCL20 CCL3 CCL5 CCN1 CCN4 CDH6 CLMP CNTN1 CNTN4 CPE CXCL1 CXCL9 DLL1 EDA2R ENO2 EPCAM EPO ERBB4 FAS FLRT2 FOXO1 FST FSTL3 GCG GFRA1 GHRL HGF IGSF3 IL17A IL23R LGMN LPL MAP2K6 MATN2 MIA NADK NOTCH3 PARP1 PDGFB PLA2G4A PLIN1 PLXNA4 QDPR RGMA RIOX2 S100A4 SEZ6L2 SNAP29 TGFA TGFB1 TGFBR3 TNFRSF11B TNFRSF12A TNFSF12 TNR TPP1 VEGFD VSIG2 WFIKKN2 YES1

Column: 43587_2024_752_MOESM7_ESM.xlsx-1_2_proteins_in_old_v_young-Unnamed_0; 43587_2024_752_MOESM9_ESM.xlsx-SourceDataFig3_1_SenolyticGroup-Group_differences_in_treated_old_mice
Genes (26): ACVRL1 CA13 CCL3 CCL5 CDH6 CLMP CNTN4 CPE EPCAM FLRT2 FSTL3 GCG GHRL IL17A IL23R LPL MIA NADK NOTCH3 QDPR RGMA RIOX2 TGFBR3 TNFRSF12A VSIG2 YES1

Column: 43587_2024_752_MOESM9_ESM.xlsx-SourceDataFig3_2_DrugAgeChanges-Females
Genes (14): CA13 CCL5 CDH6 CLMP CNTN4 CPE FSTL3 GCG IL17A IL23R MIA NOTCH3 QDPR RGMA
